Paper: PMC7583252
Gene lists read by software from the paper's tables and supplementary files (Rummagene). Names were converted to human gene symbols, whatever the organism studied; row order is not kept.

Column: 41419_2020_3107_MOESM9_ESM.docx-0-Gene
Caption: qRT-PCR were purchased from GeneCopoeia, Inc. (Rockville, MD, USA) and are shown in Table **S1**  Table S1
Genes (5): CLCN3 CLCN4 CLCN5 GAPDH SGK1

Column: 41419_2020_3107_MOESM10_ESM.xlsx-1-gene
Caption: was significantly abundant compared with other ClC chloride channel superfamily members (Figs. 2A, B, **S2**)  Table S2
Genes (38): ABCG2 ADGRF1 ADM AIF1 ALPI APOL3 BCL2L14 CARD16 CLCN3 CPM CYP2D6 DMBT1 DNAH6 ESRRG FGB FMO5 GJB1 GNG12 HEPH LGALS4 LY6D NLRP7 NUPR1 PI3 PLA2G2A PRSS35 PYROXD2 REG1A RGS5 SGK1 SLC34A2 SLC6A19 SNCAIP SYTL5 TMEM253 TMEM88 UBA7 VRTN
